Gene lists read by software from the paper's tables and supplementary files (Rummagene). Names were converted to human gene symbols, whatever the organism studied; row order is not kept.

Genes (19): PGK1, HK1, PKM, G6PD, TNFRSF9, IGFBP3, CXCL11, THBS1, CXCR4, ENO1, LDHA, BPGM, LDHB, PDGFB, PTGS2, GPX1, CCL2, PFKM, INHBA
Column: JCMM-28-e70124-s001.docx-0-Primer

Paper: PMC11443162
